Gene lists read by software from the paper's tables and supplementary files (Rummagene). Names were converted to human gene symbols, whatever the organism studied; row order is not kept.

Genes (1450): AARS1 ABHD14A ABHD14B ABHD3 ABRACL ACAA1 ACADM ACADVL ACAP1 ACO2 ACTB ACTG1 ACTR3 ADA2 ADAM28 ADAMDEC1 ADI1 ADIPOR1 AGA AHNAK AHSA1 AIP AKAP9 AKIRIN2 AKR1A1 AKR1B1 AKR7A2 ALDH2 ALG3 ALG5 ALKBH5 ALKBH7 AMPD1 ANAPC11 ANAPC5 ANKRD12 ANKRD28 ANKRD36 ANKRD37 ANP32A ANP32B ANTKMT ANXA11 ANXA2 ANXA6 ANXA7 AP2M1 APEX1 APOBEC3G APOE APRT AQP3 ARF4 ARF6 ARFGAP3 ARGLU1 ARHGDIB ARID5B ARL14EP ARL2BP ARL4A ARL5A ARL5B ARL6IP4 ARLN ARMC10 ARPC1B ARPC2 ARPC3 ARPC5 ARPC5L ARPP19 ARSA ATF3 ATF4 ATF5 ATF6B ATP1B3 ATP5F1B ATP5F1C ATP5F1D ATP5F1E ATP5MC1 ATP5MC2 ATP5MC3 ATP5ME ATP5MF ATP5MJ ATP5MK ATP5PD ATP5PF ATP5PO ATP6AP1 ATP6AP2 ATP6V0B ATP6V0D1 ATP6V1E1 ATP6V1F ATRX ATXN10 AURKAIP1 AZIN1 B2M B3GAT3 BAG1 BASP1 BAX BBLN BBX BCAS2 BCKDK BCLAF1 BEX5 BID BIN2 BIRC3 BLOC1S1 BOLA3 BRD2 BRK1 BSG BTF3 BTF3L4 BTG1 BTG2 BTG3 BTN3A2 BUD23 C12orf57 C19orf53 C1orf122 C22orf39 CADM1 CALM1 CALM3 CALR CALU CAMLG CANX CAP1 CAPG CAPZA2 CAPZB CARHSP1 CASP10 CASP3 CASP4 CAST CAV1 CCDC107 CCDC124 CCDC167 CCDC50 CCDC57 CCDC59 CCDC69 CCDC85B CCDC90B CCL3 CCL4 CCM2 CCNC CCNG1 CCNH CCNI CCNL1 CCR10 CCS CCT2 CCT3 CCT4 CCT6A CCT7 CCT8 CD27 CD320 CD37 CD38 CD40 CD44 CD48 CD52 CD53 CD55 CD59 CD63 CD69 CD74 CD79A CD79B CD9 CD99 CDC37 CDC42 CDC42SE2 CDK2AP2 CDK5RAP3 CDKN1A CDKN1B CDV3 CEBPB CFDP1 CFL1 CFLAR CHCHD1 CHCHD10 CHCHD2 CHD2 CHID1 CHMP4B CHPF CHST12 CHTOP CIAO2A CIMAP1B CIRBP CITED2 CKLF CKS2 CLDND1 CLIC1 CLK1 CLMB CLN6 CLPP CLPTM1 CLPTM1L CLTA CLTB CMPK1 CMTM6 CMTM7 CNIH1 CNPY3 COA1 COA4 COMMD6 COMTD1 COPB2 COPE COPZ1 COQ4 CORO1A CORO1B COX17 COX4I1 COX5A COX5B COX6A1 COX6B1 COX6C COX7A2 COX7B COX7C COX8A COXFA4 CPNE1 CREB3 CREB3L2 CRELD2 CREM CRIP1 CRLS1 CSDE1 CSRNP1 CST3 CSTB CTBS CTSA CTSB CTSD CTSH CTSW CTSZ CUTA CXCL14 CXCR4 CXXC1 CXXC5 CYBA CYBC1 CYC1 CYCS CYRIB CYTIP DAD1 DAP DAP3 DARS1 DBI DBNL DCTN2 DCXR DDIT3 DDIT4 DDOST DDX17 DDX18 DDX24 DDX39A DDX3X DDX46 DDX5 DECR1 DEF8 DENND6B DERL1 DERL3 DESI1 DMAC1 DNAJA1 DNAJB1 DNAJB4 DNAJB6 DNAJB9 DNAJC1 DNAJC15 DNAJC19 DNAJC3 DNAJC4 DNAJC7 DNAJC8 DNASE2 DNPH1 DPM2 DPM3 DPP7 DRAM2 DRAP1 DSTN DUSP1 DUSP2 DUSP22 DUSP4 DUT DYNLL1 DYNLRB1 E2F5 EAF2 EBAG9 EBPL ECHS1 EDF1 EEF1A1 EEF1B2 EEF1D EEF2 EGR1 EI24 EIF1 EIF1AY EIF1B EIF2A EIF2S2 EIF3A EIF3D EIF3E EIF3F EIF3G EIF3H EIF3I EIF3J EIF3K EIF3L EIF4A2 EIF4A3 EIF4B EIF4E2 EIF4G2 EIF4H EIF5 EIF5B ELAVL1 ELF1 ELL2 ELOB ELOC EMB EMC10 EMC4 EMC6 EMC7 EMP3 ENO1 ENTPD1 ENY2 EPRS1 ERCC1 ERGIC1 ERGIC2 ERH ERLEC1 ERN1 ERO1B ERP29 ERP44 ETHE1 EVI2A EVI2B EWSR1 EZR FAABTP FAAP20 FABP1 FABP5 FAM133B FAM162A FAM174A FAM174C FAM3C FARSA FASTK FAU FBL FBXL15 FBXO7 FBXW5 FBXW7 FCGR2B FCGRT FCRL5 FDPS FDX1 FGL2 FIS1 FKBP11 FKBP1A FKBP2 FKBP3 FKBP8 FLOT1 FNBP1 FNDC3A FNDC3B FOS FOSB FTH1 FTL FUCA2 FUS FXYD5 G3BP1 GABARAPL2 GADD45A GADD45B GADD45GIP1 GALNT2 GAPDH GAS6 GCSH GDI2 GFER GFUS GGH GGNBP2 GLA GLIPR1 GLO1 GLRX GLRX3 GLT8D1 GNG5 GNG7 GOLGA4 GOLPH3 GPAA1 GPBP1 GPR160 GPR183 GPSM3 GPX1 GPX4 GRB2 GRHPR GRK6 GRN GSDMD GSTK1 GSTO1 GSTP1 GSTT1 GTF3A GTF3C6 GUK1 GYPC H1-10 H1-2 H2AC6 H2AZ1 H2AZ2 H2BC12 H3-3A H3-3B HADHA HAGH HDDC2 HDLBP HERPUD1 HEXA HEXB HIGD2A HINT1 HINT2 HLA-A HLA-B HLA-C HLA-DMA HLA-DOB HLA-DPA1 HLA-DPB1 HLA-DQB1 HLA-DRA HLA-DRB1 HLA-E HLA-F HM13 HMGA1 HMGB1 HMGN1 HMGN2 HNRNPA1 HNRNPA2B1 HNRNPA3 HNRNPC HNRNPD HNRNPDL HNRNPF HNRNPH1 HNRNPH2 HNRNPH3 HNRNPK HNRNPR HNRNPU HPCAL1 HSBP1 HSD17B11 HSD17B8 HSH2D HSP90AA1 HSP90AB1 HSP90B1 HSPA1A HSPA1B HSPA8 HSPA9 HSPB1 HSPD1 HSPE1 HSPH1 IAH1 ICAM3 ID1 ID2 ID3 IDH2 IDH3G IDS IER2 IFI16 IFI27L1 IFI27L2 IFI35 IFI6 IFITM2 IFNAR1 IFNAR2 IFNGR2 IFRD1 IFT20 IFT25 IFT57 IGBP1 IGF1 IGFBP7 IGLL5 IK IKBIP IL16 IL2RG IMP3 IQCB1 IRF1 IRF2 IRF3 IRF4 IRF7 ISCA2 ISCU ISG15 ISG20 ISOC1 ISOC2 ITFG1 ITGAE ITGB7 ITM2A ITM2B ITM2C JAK1 JCHAIN JPT1 JSRP1 JTB JUN JUNB JUND KARS1 KCNN3 KDELR2 KDELR3 KDM6B KGD4 KIF5B KLF13 KLF2 KLF6 KLHDC2 KRT10 KRT18 KRTCAP2 KTN1 KXD1 LAGE3 LAMTOR4 LAMTOR5 LAP3 LARP1B LDHA LDHB LEPROTL1 LGALS1 LGALS3 LGMN LIMD2 LITAF LMAN1 LMAN2 LMF2 LMNA LMO4 LPXN LRP10 LSM1 LSM10 LSM3 LSM4 LSM5 LSM6 LSM7 LSP1 LTA4H LTAP1 LUC7L3 LY6E LY9 LYPLA1 MACROH2A1 MAF1 MAGT1 MANF MAP1LC3B MATR3 MAX MBD4 MCL1 MCRIP2 MCTS1 MCUR1 MDH2 MDK ME2 MEF2C METAP2 METTL23 METTL26 METTL9 MFF MGAT1 MGAT2 MGMT MGST3 MICOS10 MIEN1 MIF MKKS MLEC MMADHC MMP24OS MOB1A MORF4L1 MPC2 MPG MPHOSPH8 MPST MRPL11 MRPL12 MRPL14 MRPL22 MRPL23 MRPL27 MRPL33 MRPL40 MRPL41 MRPL50 MRPL52 MRPL55 MRPL57 MRPL9 MRPS11 MRPS12 MRPS15 MRPS16 MRPS18C MRPS26 MRPS31 MRPS33 MRPS34 MRPS6 MRPS7 MSI2 MT-ATP6 MT-CO1 MT-CO2 MT-CO3 MT-CYB MT-ND1 MT-ND2 MT-ND3 MT-ND4 MT-ND4L MT-ND5 MT-ND6 MT2A MTDH MTERF4 MYADM MYDGF MYL12A MYL12B MYL6 MYL6B MYLIP MZB1 MZT2A MZT2B N4BP2L2 NAA10 NAA38 NACA NAGK NAP1L1 NAP1L4 NARF NAXE NBEAL1 NCF1 NCF4 NCOR1 NDFIP1 NDUFA1 NDUFA11 NDUFA13 NDUFA2 NDUFA3 NDUFA5 NDUFA6 NDUFAF8 NDUFB1 NDUFB10 NDUFB11 NDUFB2 NDUFB3 NDUFB4 NDUFB5 NDUFB6 NDUFB7 NDUFB9 NDUFC1 NDUFC2 NDUFS2 NDUFS3 NDUFS4 NDUFS5 NDUFS6 NDUFS7 NDUFS8 NDUFV1 NDUFV2 NDUFV3 NENF NFKBIA NFKBIZ NFU1 NICOL1 NIPA2 NKTR NME1 NME4 NONO NOP10 NOP53 NOP56 NOPCHAP1 NPC2 NPM1 NR4A1 NR4A2 NRDC NSA2 NSD3 NSMCE3 NUCB2 NUCKS1 NUCLEOLIN NUDT21 NUDT22 NUS1 NUTF2 OAZ1 OAZ2 ODC1 OGFOD3 ORAI2 ORMDL1 OS9 OSBPL9 OSER1 OST4 OSTC OSTF1 P2RX1 P4HB PA2G4 PABPC4 PAFAH1B1 PAIP1 PAIP2B PAPOLA PARP1 PAXX PCBP1 PCBP2 PCGF5 PCMT1 PCMTD1 PCNP PDAP1 PDCD4 PDHB PDIA3 PDIA4 PDIA6 PDLIM1 PDXK PEBP1 PERP PET100 PFDN5 PFDN6 PFN1 PGAM1 PGK1 PGRMC2 PHB1 PHB2 PHGR1 PHPT1 PIM1 PIM2 PIM3 PKM PLAAT3 PLD3 PLEKHJ1 PLP2 PLPP5 PMAIP1 PMVK PNISR PNKP PNN PNOC PNP PNRC1 POLE4 POLR1D POLR1F POLR2E POLR2F POLR2H POLR2K POLR2L POMP POP7 POU2AF1 PPA1 PPCDC PPDPF PPHLN1 PPIA PPIB PPIG PPM1G PPM1K PPP1CA PPP1CC PPP1R10 PPP1R15A PPP1R2 PPP1R7 PPP2CA PPP2R1A PPP2R5C PPP4C PRADC1 PRCC PRCP PRDM1 PRDX1 PRDX2 PRDX3 PRDX4 PRDX5 PREB PRELID1 PRELID3B PRKCSH PRMT1 PRPF38B PRR7 PRRC2C PSMA1 PSMA4 PSMA5 PSMA7 PSMB2 PSMB3 PSMB4 PSMB6 PSMB8 PSMB9 PSMC1 PSMC3 PSMC5 PSMC6 PSMD11 PSMD13 PSMD14 PSMD2 PSMD3 PSMD4 PSMD8 PSME1 PSME2 PSMF1 PTGES3 PTK2B PTMA PTOV1 PTP4A1 PTP4A2 PTPMT1 PTPN2 PTPN6 PTPRCAP PUF60 PYCARD PYCR1 PYCR2 QPCT QPRT QTRT1 RAB10 RAB11A RAB2A RAB30 RAB5C RAB5IF RAB8A RABAC1 RAC1 RAC2 RACK1 RAD23A RALY RAN RANBP1 RAP1A RAP1B RASGRP3 RBBP4 RBIS RBM17 RBM25 RBM39 RBM6 RBMX RBX1 RCN1 REEP5 RER1 REX1BD REXO2 RGCC RGS1 RGS2 RHOA RHOB RNASEH2B RNASET2 RNF126 RNF149 ROMO1 RPA3 RPL10 RPL10A RPL11 RPL12 RPL13 RPL13A RPL14 RPL15 RPL17 RPL18 RPL18A RPL19 RPL21 RPL22 RPL22L1 RPL23 RPL23A RPL24 RPL26 RPL27 RPL27A RPL28 RPL29 RPL3 RPL30 RPL31 RPL32 RPL34 RPL35 RPL35A RPL36 RPL36A RPL36AL RPL37 RPL37A RPL38 RPL39 RPL4 RPL41 RPL5 RPL6 RPL7 RPL7A RPL7L1 RPL8 RPL9 RPLP0 RPLP1 RPLP2 RPN2 RPS10 RPS11 RPS12 RPS13 RPS14 RPS15 RPS15A RPS16 RPS18 RPS19 RPS19BP1 RPS2 RPS20 RPS21 RPS23 RPS24 RPS25 RPS26 RPS27 RPS27A RPS27L RPS28 RPS29 RPS3 RPS3A RPS4X RPS4Y1 RPS5 RPS6 RPS6KB2 RPS7 RPS8 RPS9 RPSA RPSA2 RRBP1 RSBN1L RSRC2 RSRP1 RTF1 RTF2 RTRAF RWDD1 S100A10 S100A4 S100A6 SAMSN1 SAR1A SAR1B SARAF SAT1 SBDS SCAF11 SCAND1 SCFD1 SCNN1B SCO2 SCP2 SCRN2 SCYL1 SDC1 SDCBP SDF2L1 SDF4 SDHA SEC11A SEC11C SEC13 SEC14L1 SEC31A SEC61A1 SEC61B SEC61G SEC62 SEC63 SEL1L SEL1L3 SELENOK SELENOM SELENOS SELENOT SEMA4A SEPHS2 SERBP1 SERF2 SERP1 SERPINB1 SERTAD1 SET SF1 SF3B1 SF3B2 SF3B5 SF3B6 SFPQ SH3BGRL SH3BGRL3 SH3GLB1 SHKBP1 SIAH2 SIL1 SLAMF7 SLBP SLC1A4 SLC1A5 SLC25A11 SLC25A3 SLC25A39 SLC25A6 SLC38A10 SLC38A2 SLC3A2 SLC44A1 SLC50A1 SLC52A2 SLC7A5 SLIRP SLTM SMARCB1 SMDT1 SMIM14 SMIM20 SMIM26 SND1 SNF8 SNRNP70 SNRPB SNRPB2 SNRPD2 SNRPE SNRPF SNRPG SNU13 SNX17 SNX2 SNX3 SNX5 SOCS3 SOD2 SON SPAG4 SPATC1L SPCS1 SPCS2 SPCS3 SPG21 SPINK2 SPINT2 SPSB3 SQOR SQSTM1 SRA1 SRGN SRI SRM SRP19 SRP54 SRP72 SRP9 SRPRA SRRM1 SRRM2 SRSF1 SRSF11 SRSF2 SRSF4 SRSF5 SRSF7 SRSF9 SSNA1 SSR1 SSR2 SSR3 SSR4 SSU72 ST13 ST6GALNAC4 STARD7 STK17A STK17B STK4 STRAP STT3B STUB1 STX11 STXBP2 SUB1 SUMO1 SUMO2 SUMO3 SURF1 SURF4 SVIP SYNGR1 SYTL1 SYVN1 TAF1D TAF7 TAGAP TAGLN2 TALDO1 TAP1 TAPBP TASL TAX1BP1 TBCA TBCB TCEA1 TCEAL4 TCF25 TCF4 TECR TENT5C TERF2IP THAP2 THOC7 THRAP3 TIMCC TIMM13 TIMM17B TIMM8B TIMP1 TINF2 TKT TM9SF2 TMA16 TMBIM6 TMCO1 TMED10 TMED2 TMED3 TMED9 TMEM109 TMEM141 TMEM147 TMEM14C TMEM160 TMEM165 TMEM167A TMEM205 TMEM208 TMEM219 TMEM242 TMEM248 TMEM256 TMEM258 TMEM45A TMEM50A TMEM50B TMEM59 TMEM70 TMSB10 TMUB1 TMX4 TNFAIP3 TNFAIP8 TNFRSF13B TNFRSF14 TNFRSF17 TNFRSF18 TNFRSF4 TNIP1 TOMM20 TOMM22 TOMM7 TOP1 TOP6BL TOR3A TPD52 TPM3 TPM4 TPST2 TPT1 TRA2B TRABD TRADD TRAF3IP3 TRAM1 TRAPPC1 TRIB1 TRIR TSC22D3 TSLIG1 TSPAN13 TSPO TSTD1 TTC1 TTC3 TUBA4A TUBB TUBB4B TUFM TUSC2 TXN TXNDC11 TXNDC15 TXNDC17 TXNDC5 TXNIP TXNL4A TYMP U2AF1 UAP1 UBA5 UBA52 UBALD2 UBB UBC UBE2B UBE2D2 UBE2E1 UBE2E3 UBE2G1 UBE2I UBE2J1 UBE2J2 UBE2L3 UBE2L6 UBE2N UBE2V2 UBL5 UBXN4 UCP2 UFC1 UFD1 UFM1 UGP2 UPF2 UQCC2 UQCC3 UQCR10 UQCRB UQCRC1 UQCRFS1 UQCRQ UROS USO1 USP16 USP48 UXT VAMP5 VAPA VBP1 VCP VDAC1 VIM VKORC1 VMP1 VOPP1 VPS28 VPS51 VSIR WARS1 WASHC3 WBP2 WDR74 WNT10A XBP1 XRCC5 YBX1 YIF1A YPEL3 YPEL5 YWHAB YWHAE YWHAH YWHAQ YWHAZ YY1 ZBP1 ZBTB38 ZC3H15 ZCRB1 ZDHHC12 ZFAND2A ZFP36 ZFP36L1 ZFP36L2 ZNF207 ZNF331 ZNF593 ZNF706 ZNF791 ZNG1A ZNHIT1 ZRANB2
Column: mmc1.xlsx-Table_S3_A_Plasma-Unnamed_5
Caption: Supplementary Table S1–S3

Genes (1788): AAMDC ABCC3 ABCF1 ABHD3 ABI1 ABRACL ACAA1 ACAA2 ACADM ACADS ACADVL ACAT1 ACIN1 ACOT13 ACOX1 ACP1 ACSS2 ACTB ACTG1 ACTN4 ACTR2 ACTR3 ADAM15 ADD3 ADI1 ADIRF ADM ADRM1 ADTRP AFDN AFF4 AGPAT2 AGR2 AGR3 AHCY AHCYL1 AHNAK AIMP1 AK1 AK3 AKAP13 AKAP19 AKAP9 AKR1B10 AKR1C3 AKR7A3 ALDH1A1 ALDH2 ALDOA ALG5 ALKBH7 AMD1 AMN ANG ANKRD10 ANKRD11 ANKRD12 ANP32A ANPEP ANTKMT ANXA11 ANXA2 ANXA4 ANXA5 AOC1 AP1M2 AP2B1 AP3D1 AP3S1 APIP APLP2 APOBR APP AQP8 ARF1 ARF4 ARF5 ARF6 ARFIP2 ARGLU1 ARHGDIA ARHGEF16 ARHGEF35 ARID4B ARL1 ARL14 ARL4A ARL5A ARL6IP1 ARL6IP4 ARL6IP5 ARLN ARPC1B ARPC2 ARPC3 ARPC4 ARPC5 ARPC5L ARRDC1 ASAH1 ASL ASPH ASS1 ATG12 ATOX1 ATP10B ATP1B1 ATP1B3 ATP2A2 ATP2A3 ATP2B1 ATP2C2 ATP5F1A ATP5F1B ATP5F1C ATP5F1D ATP5F1E ATP5IF1 ATP5MC1 ATP5MC2 ATP5MC3 ATP5ME ATP5MG ATP5MJ ATP5MK ATP5PB ATP5PD ATP5PF ATP5PO ATP6AP2 ATP6V0B ATP6V1D ATP6V1E1 ATP6V1F ATP6V1G1 ATP8B1 B2M B3GNT7 B4GALT1 BAX BAZ1A BBLN BCAP31 BCAS1 BCAS2 BCL10 BCLAF1 BECN1 BIK BLOC1S1 BORCS7 BPTF BRD2 BRD4 BRI3 BSG BTG1 BZW1 BZW2 C11orf58 C12orf57 C12orf75 C19orf33 C19orf53 C1QBP C1orf21 C6orf62 C8orf33 CA1 CA12 CA2 CA4 CACYBP CALCOCO2 CALM1 CALM2 CALM3 CALR CAMK2D CAMK2N1 CAMTA1 CANT1 CANX CAP1 CAPG CAPN1 CAPN2 CAPN5 CAPNS1 CAPZA1 CAPZA2 CAPZB CARD16 CARHSP1 CASP1 CASP7 CAST CAT CBLC CBX3 CC2D1A CCAR1 CCDC124 CCDC14 CCDC186 CCDC25 CCDC47 CCL15 CCL28 CCND2 CCNI CCNL1 CCT2 CCT3 CCT4 CCT5 CCT6A CD164 CD2AP CD320 CD44 CD46 CD47 CD59 CD63 CD74 CD9 CD99 CDC123 CDC26 CDC37 CDC42 CDC42EP5 CDC42SE2 CDH1 CDH17 CDHR5 CDK5RAP3 CDKN1A CDKN2B CEACAM1 CEACAM5 CEACAM6 CEACAM7 CEBPB CEBPD CEBPG CELF1 CEMIP2 CERS6 CES2 CES3 CFDP1 CFL1 CFLAR CHCHD1 CHCHD10 CHCHD2 CHCHD3 CHD2 CHD4 CHD9 CHLSN CHMP2A CHMP2B CHMP3 CHMP4A CHMP4B CHP1 CHP2 CHTOP CHURC1 CIAO2A CIAO2B CIB1 CIRSR CISD2 CISD3 CITED2 CKB CKLF CKMT1A CKMT1B CKS1B CKS2 CLCN3 CLDN23 CLDN3 CLDN4 CLDN7 CLIC1 CLINT1 CLMN CLPP CLSTN1 CLTB CLTC CMAS CMBL CMC1 CMPK1 CMTM6 CNN3 CNOT7 CNPY2 COA3 COA6 COMMD3 COMMD4 COMMD6 COMT COPA COPB1 COPB2 COPE COPG1 COPS5 COPS6 COPS9 COPZ1 COQ4 COTL1 COX14 COX17 COX20 COX4I1 COX5A COX5B COX6A1 COX6B1 COX6C COX7A2 COX7B COX7C COXFA4L3 CPT1A CRACR2B CRB3 CREB3L1 CRIP1 CRK CRLS1 CRYL1 CSDE1 CSNK1D CSTB CTBP2 CTDNEP1 CTNNA1 CTNNB1 CTNND1 CTSA CTSB CTSD CTSS CTSZ CTTN CUTA CXADR CXCL3 CYB561A3 CYB5A CYB5B CYB5R3 CYBA CYC1 CYCS CYP3A5 DAD1 DARS1 DAZAP2 DBI DCTN3 DCTPP1 DCXR DDAH1 DDAH2 DDOST DDT DDX17 DDX18 DDX21 DDX24 DDX39A DDX3X DDX46 DDX5 DECR1 DEK DERA DGAT1 DGCR6L DHRS11 DHRS7 DHX15 DHX36 DLD DNAJA1 DNAJB1 DNAJB11 DNAJB6 DNAJC3 DNAJC7 DNAJC8 DNM2 DNPH1 DPM1 DPM3 DRAM2 DRAP1 DSC2 DSG2 DSP DST DSTN DUSP1 DUSP23 DUT DYNC1H1 DYNC1I2 DYNC1LI2 DYNC2I2 DYNLRB1 DYNLT1 EBNA1BP2 EBPL ECH1 ECHS1 EDF1 EEF1A1 EEF1B2 EEF1D EEF2 EFHD2 EFNB2 EGLN3 EGR1 EHF EI24 EID1 EIF1AX EIF1B EIF2S2 EIF2S3 EIF3A EIF3E EIF3F EIF3I EIF3J EIF3K EIF3L EIF3M EIF4A2 EIF4A3 EIF4B EIF4E EIF4EBP1 EIF4EBP2 EIF4G1 EIF4G2 EIF5 EIF5A EIF5B ELAPOR1 ELF1 ELF3 ELOB ELOC EMC6 EMC7 EML4 EMP2 ENO1 ENSA ENTPD5 ENTPD6 ENTPD8 ENY2 EPC1 EPCAM EPHX2 EPS8 EPS8L2 EPS8L3 ERBB3 ERGIC1 ERH ERLEC1 ERN2 ERP44 ESD ESF1 ESPN ESRP1 ETFA ETFB ETHE1 ETNK1 ETS2 EWSR1 EZR F11R F2RL1 FAAP20 FABP1 FABP2 FABP5 FAM120A FAM133B FAM162A FAM234A FAM3D FAM50A FAU FBL FBLIM1 FBXL15 FBXO32 FCGRT FDFT1 FDPS FH FHL2 FKBP11 FKBP1A FKBP8 FLNB FOS FOSB FOSL2 FOXA3 FRYL FTH1 FTL FUCA1 FUS FUT2 FXYD3 G3BP1 G3BP2 GABARAP GADD45B GADD45GIP1 GAK GALE GALM GALNT3 GAPDH GAR1 GATD3 GCC2 GCHFR GCNT3 GDE1 GDI2 GFER GFPT1 GFUS GGA1 GGCT GGH GGNBP2 GGT6 GIPC1 GJB1 GLOD4 GLRX GLRX3 GLRX5 GLTP GLUL GMDS GMNN GNAI3 GNAQ GNAS GNB1 GNB2 GNG12 GNG5 GNL3 GOLGA4 GOLGB1 GOLIM4 GOLM1 GOLPH3 GPA33 GPAA1 GPBP1 GPBP1L1 GPI GPR15LG GPR160 GPRC5A GPRC5C GPX2 GPX4 GRN GSDMD GSKIP GSN GSPT1 GSTK1 GSTM4 GSTO1 GSTP1 GSTT1 GSTZ1 GTF2A2 GTF2H5 GTF2I GTF3A GTF3C6 GUCA2A GUCA2B GUK1 GUSB H1-0 H1-2 H2AC6 H2AX H2AZ1 H2AZ2 H2BC12 H3-3A H3-3B HACL2 HADH HADHA HAX1 HDAC1 HDGF HDHD3 HDLBP HEBP2 HEPH HERPUD1 HEXB HEXIM1 HIGD1A HIGD2A HINT1 HK2 HLA-A HLA-B HLA-C HLA-DRA HLA-DRB1 HLA-E HLA-F HM13 HMGA1 HMGB1 HMGCL HMGCS2 HMGN1 HMGN2 HMGN3 HNF4A HNMT HNRNPA0 HNRNPA1 HNRNPA2B1 HNRNPA3 HNRNPAB HNRNPC HNRNPD HNRNPDL HNRNPF HNRNPH1 HNRNPH2 HNRNPK HNRNPL HNRNPM HNRNPR HNRNPU HNRNPUL1 HOOK2 HP1BP3 HPCAL1 HPGD HRCT1 HSBP1 HSD17B10 HSD17B11 HSD17B12 HSD17B2 HSP90AA1 HSP90AB1 HSP90B1 HSPA1A HSPA1B HSPA5 HSPA8 HSPA9 HSPB1 HSPBP1 HSPD1 HSPE1 HYI ID1 ID2 ID3 IDH1 IDH2 IDI1 IER2 IER3 IFI27L2 IFI35 IFITM1 IFITM3 IFNGR2 IK IL10RB IL18 IL32 ILF3 IMP3 IMP4 IMPDH2 INAVA INSR IQGAP1 IRF1 IRF2BP2 IRF3 IRF6 ISCU ISG15 ISG20 ISOC2 IST1 ITGA6 ITGB1 ITGB4 ITLN1 ITM2B ITM2C ITPA ITPRID2 IVNS1ABP JAGN1 JOSD1 JOSD2 JPT1 JUN JUNB JUND JUP KDELR1 KDELR2 KHDRBS1 KIAA2013 KIF1C KIF5B KLC4 KLF3 KLF5 KLF6 KLHDC2 KLK1 KMT2E KPNB1 KRAS KRT10 KRT18 KRT19 KRT20 KRT8 KRTCAP2 KRTCAP3 KTN1 LAD1 LAMB3 LAMTOR3 LAMTOR4 LAPTM4A LARP7 LASP1 LCN2 LDHA LDHB LEFTY1 LEPROT LEPROTL1 LGALS2 LGALS3 LGALS4 LGMN LIMA1 LIPH LITAF LLPH LMAN1 LMNA LMO7 LPP LRATD1 LRP10 LRPAP1 LRRC59 LRRFIP1 LRRFIP2 LSM2 LSM3 LSM4 LSM5 LSM6 LSM7 LSR LTA4H LTBR LUC7L3 LUZP1 LYPD8 LYPLA1 MACROH2A1 MAL2 MALL MANF MAOA MAP1LC3B MAP2K3 MAP3K13 MAP7 MAPK1IP1L MAPRE1 MARCKS MARCKSL1 MARVELD3 MAT2A MATR3 MAX MBNL1 MCL1 MCRIP2 MCTS1 MDH1 MDH2 MDK MEA1 MESD METAP2 METTL26 METTL9 MGAT4B MGLL MGMT MGST1 MGST2 MGST3 MIDN MIER1 MIF MISP MLEC MLX MLXIP MMADHC MMP24OS MOB1A MOB4 MORF4L1 MORF4L2 MPC2 MPDU1 MPG MPHOSPH8 MPST MRFAP1 MRPL12 MRPL20 MRPL23 MRPL28 MRPL3 MRPL33 MRPL34 MRPL36 MRPL4 MRPL41 MRPL42 MRPL47 MRPL52 MRPL55 MRPS12 MRPS15 MRPS18A MRPS18C MRPS21 MRPS26 MRPS34 MRPS35 MRPS5 MS4A12 MSRB2 MT-ATP6 MT-ATP8 MT-CO1 MT-CO2 MT-CO3 MT-CYB MT-ND1 MT-ND2 MT-ND3 MT-ND4 MT-ND4L MT-ND5 MT-ND6 MT1E MT1F MT1G MT1H MT1M MT1X MT2A MTCH2 MTDH MTIF3 MTMR11 MUC1 MUC12 MUC13 MUC2 MUC4 MUC5B MXD1 MYDGF MYH14 MYH9 MYL12A MYL12B MYL6 MYO15B MYO1A MYO1C MYO5B MYO6 MYO7B MZT2A MZT2B N4BP2L2 NAA10 NAA38 NAA50 NACA NAP1L1 NAP1L4 NAPRT NARS1 NAXE NBEAL1 NCBP2 NCOR1 NDFIP1 NDFIP2 NDRG1 NDUFA1 NDUFA10 NDUFA11 NDUFA13 NDUFA3 NDUFA5 NDUFAB1 NDUFAF2 NDUFAF3 NDUFAF8 NDUFB1 NDUFB10 NDUFB11 NDUFB2 NDUFB3 NDUFB9 NDUFS5 NDUFS7 NDUFV1 NDUFV2 NDUFV3 NECTIN2 NEDD4L NEDD9 NELFE NEMF NENF NET1 NFE2L2 NFKBIA NFKBIZ NHERF1 NHP2 NIBAN2 NICOL1 NIPSNAP2 NIPSNAP3A NKTR NME1 NONO NOP10 NOP53 NOP58 NOSIP NPDC1 NPM1 NQO1 NR4A1 NRARP NSA2 NSD3 NSRP1 NT5C NT5C3A NTHL1 NUCB1 NUCB2 NUCKS1 NUCLEOLIN NUDC NUDCD2 NUDT22 NUDT4 NUDT5 NUPR1 NXPE4 OARD1 OAT OAZ1 OCIAD1 ODC1 OFD1 OGA OLFM4 OPTN ORMDL1 ORMDL2 OST4 OSTC OSTF1 OVOL1 OXA1L P4HB PABPC1 PABPN1 PADI2 PAFAH1B3 PAK2 PAPOLA PAPSS2 PARM1 PAWR PAXX PCBP1 PCK1 PCMT1 PCNA PCNP PCSK7 PDCD10 PDCD4 PDCD6 PDCD6IP PDE4C PDHA1 PDIA3 PDIA4 PDIA6 PDLIM1 PDLIM5 PDXDC1 PDXK PDZD11 PDZK1IP1 PEBP1 PERP PET100 PFDN1 PFDN2 PFDN4 PFDN5 PFKL PFN1 PGAM1 PGK1 PGLS PGM1 PGRMC1 PHF14 PHGR1 PHIP PHLDA2 PHYH PHYKPL PI3 PIGR PIM3 PKIB PKM PKN2 PKP2 PKP3 PLA2G10 PLA2G2A PLAAT4 PLAC8 PLAUR PLEC PLEKHB2 PLEKHJ1 PLGRKT PLIN3 PLP2 PLPP2 PLS1 PLSCR1 PLXNB2 PMM1 PMPCB PNISR PNKD PNN PNP PNPLA2 PNRC1 POF1B POLD4 POLR1H POLR2K POLR2L POMP PON2 POR PPA1 PPA2 PPARG PPCS PPDPF PPIA PPIB PPIC PPIG PPP1CA PPP1CB PPP1CC PPP1R12A PPP1R14D PPP1R2 PPP1R7 PPP2CA PPP2R5C PPP4C PPP4R2 PRAC1 PRAP1 PRDX1 PRDX2 PRDX4 PRDX5 PRDX6 PRELID1 PRKACB PRKAR1A PRP4K PRPF38B PRPF40A PRR13 PRR15 PRR15L PRRC2C PRSS3 PRSS8 PRXL2A PSAP PSENEN PSMA1 PSMA3 PSMA4 PSMA5 PSMA7 PSMB1 PSMB10 PSMB2 PSMB4 PSMB6 PSMB8 PSMB9 PSMC3 PSMC4 PSMC5 PSMC6 PSMD13 PSMD3 PSMD4 PSMD7 PSMD9 PSME1 PSME2 PSMG3 PTBP1 PTBP3 PTGES3 PTGR1 PTMA PTMS PTP4A1 PTP4A2 PTPN18 PTTG1IP PUF60 PUM1 PXMP2 PYGB PYURF QPRT QSOX1 RAB10 RAB11A RAB11B RAB11FIP1 RAB14 RAB18 RAB1A RAB1B RAB2A RAB5C RAB5IF RAB6A RAB8A RABGGTB RABL6 RAC1 RACK1 RAD21 RAD23B RALA RALBP1 RAN RANBP1 RAP1A RAP1B RARRES2 RASSF7 RBBP4 RBBP7 RBIS RBM17 RBM25 RBM3 RBM39 RBM47 RBM5 RBM6 RBM8A RBX1 REEP5 RER1 RERE RETSAT REX1BD REXO2 RHEB RHOA RHOC RHOG RHOT2 RIOK3 RNASE1 RNASET2 RND3 RNF10 RNF181 RNF213 RNF5 RNF7 RNH1 ROCK2 ROMO1 RPL10 RPL10A RPL11 RPL12 RPL13 RPL13A RPL14 RPL15 RPL17 RPL18 RPL18A RPL19 RPL21 RPL22 RPL22L1 RPL23 RPL23A RPL24 RPL26 RPL27 RPL27A RPL28 RPL29 RPL3 RPL30 RPL31 RPL32 RPL34 RPL35 RPL35A RPL36 RPL36A RPL36AL RPL37 RPL37A RPL38 RPL39 RPL4 RPL41 RPL5 RPL6 RPL7 RPL7A RPL7L1 RPL8 RPL9 RPLP0 RPLP1 RPLP2 RPN1 RPN2 RPS10 RPS11 RPS12 RPS13 RPS14 RPS15 RPS15A RPS16 RPS18 RPS19 RPS2 RPS20 RPS21 RPS23 RPS24 RPS25 RPS26 RPS27 RPS27A RPS27L RPS28 RPS29 RPS3 RPS3A RPS4X RPS4Y1 RPS5 RPS6 RPS7 RPS8 RPS9 RPSA RRBP1 RRP7A RSBN1 RSBN1L RSF1 RSL1D1 RSL24D1 RSRC2 RSRP1 RSU1 RTF1 RTN3 RTN4 RTRAF RUVBL2 RWDD1 S100A10 S100A11 S100A13 S100A14 S100A16 S100A6 SAFB2 SAMM50 SAR1A SAR1B SARAF SAT1 SAT2 SCAF11 SCAMP2 SCAND1 SCNN1A SCOC SDC1 SDC4 SDCBP SDCBP2 SDF2L1 SDF4 SDHB SDHD SEC11C SEC13 SEC31A SEC61A1 SEC61B SEC61G SEC62 SEC63 SECISBP2 SELENBP1 SELENOH SELENOK SELENOP SELENOS SELENOT SELENOW SEPHS2 SERBP1 SERF2 SERINC2 SERINC3 SERP1 SERPINA1 SERPINB1 SERPINB6 SERTAD1 SET SF1 SF3B1 SF3B2 SFN SFPQ SGSM3 SH3BGRL2 SH3BGRL3 SH3GLB1 SH3KBP1 SHROOM3 SKAP2 SKP1 SLC12A2 SLC16A3 SLC20A1 SLC25A3 SLC25A39 SLC25A5 SLC25A6 SLC26A2 SLC26A3 SLC35A3 SLC38A1 SLC38A2 SLC39A5 SLC39A7 SLC39A8 SLC3A2 SLC44A1 SLC44A4 SLC4A4 SLC50A1 SLC67A1 SLPI SLTM SMAP1 SMCO4 SMDT1 SMG1 SMIM15 SMIM19 SMIM22 SMIM30 SMPDL3A SND1 SNF8 SNORC SNRNP70 SNRPB SNRPB2 SNRPD1 SNRPD2 SNRPD3 SNRPE SNRPF SNRPG SNX6 SOD1 SOD2 SON SOX4 SOX9 SPAG7 SPATS2L SPCS2 SPCS3 SPG21 SPINK1 SPINK4 SPSB3 SPTAN1 SPTBN1 SPTSSA SQSTM1 SREK1 SREK1IP1 SRI SRP14 SRP19 SRP72 SRRM1 SRRM2 SRSF1 SRSF11 SRSF2 SRSF3 SRSF6 SRSF7 SRSF9 SSB SSBP1 SSR1 SSR2 SSR3 SSR4 SSRP1 ST14 ST6GALNAC1 ST6GALNAC6 STAP2 STARD10 STAT3 STAT6 STAU1 STK24 STRAP STX10 STX4 SUB1 SUCLG1 SUCLG2 SUDS3 SUGT1 SULT1A1 SULT1B1 SUMF2 SUMO2 SUPT5H SURF4 SVIP SYAP1 SYNCRIP SYNE2 SYNGR2 SYPL1 SYTL2 SZRD1 TAF1D TAF7 TALDO1 TAOK3 TAP1 TAPBP TARDBP TAX1BP1 TAX1BP3 TBCA TBCB TBL1XR1 TCEA1 TCEA3 TCF25 TCF7L2 TDG TDP2 TENT5A TES TFF3 TFG TFRC TGIF1 TGOLN2 THOC2 THOC7 THRAP3 TIMCC TIMM13 TIMM17B TIMM8B TINAGL1 TJP3 TKT TLE5 TM4SF5 TM9SF2 TM9SF3 TMA7 TMBIM1 TMBIM6 TMC5 TMCO1 TMED10 TMED2 TMED3 TMED4 TMED9 TMEM106C TMEM11 TMEM123 TMEM141 TMEM147 TMEM160 TMEM167A TMEM170A TMEM171 TMEM176A TMEM176B TMEM183A TMEM205 TMEM208 TMEM230 TMEM248 TMEM258 TMEM259 TMEM45B TMEM50A TMEM54 TMEM59 TMEM87A TMOD3 TMPRSS2 TMPRSS4 TMSB10 TMSB4X TMT1A TMUB1 TNFRSF1A TNFSF10 TNIP1 TNNC2 TNRC6B TOB1 TOMM20 TOMM5 TOMM7 TOP1 TOX4 TP53I3 TPD52 TPI1 TPM1 TPM3 TPM4 TPMT TPR TPT1 TRA2A TRA2B TRAM1 TRAPPC6A TRIM2 TRIM28 TRIM31 TRMT112 TRPT1 TSC22D1 TSEN34 TSLIG1 TSPAN1 TSPAN13 TSPAN15 TSPAN3 TSPAN6 TSPAN8 TSPO TST TSTD1 TTC19 TTC3 TUBA1C TUBA4A TUBB TUBB2A TUBB4B TUFM TWF1 TXN TXNDC12 TXNDC17 TXNIP TXNL4A TYMP U2AF1 U2SURP UAP1 UBA1 UBB UBC UBE2A UBE2B UBE2D2 UBE2D3 UBE2E3 UBE2J1 UBE2K UBE2L3 UBE2N UBE2S UBE2V2 UBL5 UBXN4 UBXN6 UCHL3 UFD1 UFM1 UGDH UGP2 UGT2B17 UPF2 UQCC2 UQCC5 UQCR10 UQCRB UQCRC1 UQCRC2 UQCRFS1 UQCRH UQCRQ URAD USH1C USP16 USP53 USP8 UXT VAMP8 VAPA VASP VCP VDAC1 VDAC2 VIL1 VILL VMP1 VPS13A VPS25 VPS28 VPS35 VPS36 VPS4B VSIG2 WAC WASL WDR1 WDR13 WDR45B WDR83OS WFDC2 WSB1 WTAP XBP1 XRCC5 YBX1 YBX3 YIPF4 YTHDC1 YTHDF2 YWHAB YWHAE YWHAH YWHAQ YWHAZ YY1 ZBED11 ZBTB38 ZBTB7A ZC3H15 ZCCHC10 ZDHHC12 ZFAND5 ZFP36 ZFP36L1 ZG16 ZG16B ZKSCAN1 ZNF207 ZNF428 ZNF511 ZNF524 ZNF593 ZRANB2
Column: mmc1.xlsx-Table_S3_B_Epithelial-Unnamed_5
Caption: Supplementary Table S1–S3

Paper: PMC8081991
